Paper: PMC7297950
Source: Rummagene, which extracts columns of genes from supplementary tables. Genes are given as human symbols even where the study used another organism, and not in the table's order.

Column: Table_1.XLSX-Sheet1-Unnamed_1
Caption: with a 17.2-fold protein abundance change relative to normal colonic mucosa (Figure 1A and **Supplementary Table 1**)  Click here for additional data file
Genes (20): LCN2, S100A9, SERPINB5, S100A12, MNDA, ITGAM, PRTN3, AZU1, MMP9, COL12A1, FKBP10, ELANE, DEFA3, NNMT, LTF, TIMP1, S100A8, CEACAM5, HK3, MPO
